Source: Rummagene, which extracts columns of genes from supplementary tables. Genes are given as human symbols even where the study used another organism, and not in the table's order.

Genes (141): IFI16, ISG20, IFNGR1, CXCL8, TICAM1, PIK3CG, OAS1, GIMAP8, CYBB, DPYSL2, TFRC, SOCS3, HSD17B4, TNF, TGFBR2, CSF1R, STAT6, HSPA1A, CCR2, CTBP2, VPS35, TNFSF13, TARP, TICAM2, PTGS2, MAP3K14, IRAK3, RNF213, IRF5, CD55, HCK, ITGA4, MAPKAPK2, FOS, CD163, IL1B, NAGA, MSR1, IFRD1, OAS3, CD86, CD2, CCL4, TLR6, MAVS, IRAK1, IL4R, CCL3, APOBEC3G, IFNAR1, JUN, MAP3K5, IKZF1, IKBKB, IL18R1, TLR7, CXCL1, PLXNB2, DAPK1, TGFB1, TCF7L2, IRF7, STAT1, VPS45, PIK3C3, SAMD9L, CD36, MS4A7, ATP6V1B2, CIITA, MX2, IRF2, TRAF3IP3, ICAM1, TFEC, CYFIP1, CHST15, IL13RA1, PSEN1, IL6ST, VPS72, CCND3, IL6R, HSPD1, CSF2RA, FGL2, C3AR1, RNASE6, MPEG1, ALCAM, MS4A6A, MYOF, CLEC12A, C1QBP, LILRB1, STAT2, OSM, MX1, CASP1, TMEM63A, ICAM2, ETS2, MAPK14, MAP3K7, TNFSF10, RNASE2, IL10RB, APOBEC3F, C5AR1, CCR1, TLR8, REL, EIF2S1, PIK3CA, JAK2, NEK7, TNFAIP3, CD244, TNFSF13B, CRK, CNDP2, FLT3, GPBAR1, LPXN, KRAS, OAS2, MAPK1, ATP6V1C1, SPTLC2, CSF3, IVNS1ABP, KCNE3, XAF1, SIRPA, MNDA, CX3CR1, ZKSCAN1, DDX60, NAGK, ALDH1A1, TLR5
Column: Table_1.XLSX-Flumist-ABCB1
Caption: for specific studies from the VaximmutorDB and mapping human Gene IDs to gene symbols (**Supplementary File 1**)  Specific gene lists identified for four vaccine immune factor studies: FluMist (145 genes), FluMist (145 genes), Gaucher et al. (15) (620 genes), and Scherer et al. (14) (571 genes)  Click here for additional data file

Genes (77): RAB8A, CCR2, NOD2, PRDX4, KCNE3, CTBP2, MANF, HSP90B1, KDELR2, TNFRSF17, RPN1, CASP1, CAV1, RIGI, CD36, IFNAR1, TYMP, SEC23B, SPTLC2, MOGS, PSEN1, MYDGF, TCF7L2, RNASE2, STAT4, C3AR1, ITGA4, MNDA, TNFSF13, IGL, CX3CR1, GPBAR1, PDIA4, CD28, CD38, FKBP11, ANPEP, POU2AF1, EIF2S1, RRM2, SEC11C, IL6ST, PTPN6, RPN2, XBP1, TLR8, HYOU1, CALHM6, ITM2C, IFNGR2, CDKN1C, SEC24D, SSR1, PECAM1, RPS27, IRF2, TYMS, TLR5, POU2F2, TXNDC5, MAPK1, SPCS2, BCL2L1, ZKSCAN1, ATF6B, MS4A7, IL10RB, IL6R, IFI30, LAIR1, APOBEC3B, VPS35, PDIA6, SRPRA, GIMAP8, SEC61A1, APOBEC3F
Column: Table_1.XLSX-Fluarix-ABCB1

Genes (556): KRT18, NBN, SLC26A5, EIF2AK2, DPP7, P2RY10, ASB4, SMARCC2, SCO2, SLC25A6, PREB, CDKN1C, SLC22A8, RPS10, LTA4H, PDLIM2, BRAT1, ZC3H11A, VRK2, CYP3A43, CCT3, PPP1R12C, RACK1, THRB, H3C7, SERPING1, ENO1, FAAP100, CHST15, RHO, SDC3, HSBP1, LILRB2, MAN2B2, IRGC, ARHGAP1, CCT4, NPEPL1, NOTCH2, DBP, OR4K17, RPL13, RPL15, GPR78, TDRD7, DUOXA2, APEX2, TRIM21, APOD, BCL2L14, CHD5, GUK1, CCL25, COL6A2, FAR2, TRIP12, STAT6, COP1, DAZAP2, IL17A, TBCA, OTOS, CCDC88B, PSMB9, RPL10A, DEFB105A, RTP4, RPL5, S100A11, SHISA5, RPL37A, BET1L, TMEM63A, CCT5, PYHIN1, PSMA4, TOMM7, PTPN2, INKA1, MAGEA3, MYO1G, IFITM2, DNAJA1, PPFIA4, TNFAIP8, ITGA6, MCM7, CDX4, CCR5, MT2A, RPS17, RPS27A, NDUFB8, MRPL10, TAS2R5, CACNA2D2, TAGLN3, CIAO2A, VAV1, RPS5, KIF1C, LIMD2, LMO2, AVP, DOCK10, SRC, RPS2, STRN4, MX1, P4HB, PARG, SEC61A1, RPL7A, HMOX1, MTREX, CBX7, PTP4A2, IFIT2, GDA, SFI1, HERC6, CTNNBIP1, NMRK2, RPL22, SPSB3, NRBF2, DHX30, MAST1, H3-3B, OAS2, FERMT3, RGL2, PSMD10, SF3A2, SAMD9L, CCT7, RPL39, NF1, IFIT1, FBXW5, PLAG1, SDK2, SNX5, H3-3A, MPEG1, IFITM1, RPL36, ARHGAP4, PMM2, BPIFB2, TYROBP, GPR137C, KPTN, IL1RN, ZFP36L2, NMNAT3, MS4A7, APAF1, AKIP1, EIF4B, INPPL1, ALAS1, LRP1, RPS13, HMGB1, CHMP2B, FKBP2, ZNF423, VPS28, NME3, NCOA1, GP1BA, SRI, ICAM3, CEP57, PLAC8, H3C8, HNRNPA3, RABGAP1L, NCBP3, CCL8, ZC3H4, RPS21, LRRC3B, CX3CR1, PCSK1N, ANXA2, FLNA, SLC4A1, TYR, RPL10, NFKBIA, PLEC, TRIM22, CEACAM7, MBTPS1, YY1AP1, STK11, EEF2, PCOLCE, CMPK2, IFI44L, EGLN2, COX5A, ZNF24, SCAMP2, DUSP15, ABR, ZCCHC8, RWDD3, HSPH1, VPS35, AQP1, TBX6, H3C1, PLIN1, OR1Q1, CYBC1, NUCKS1, GTPBP6, ACVRL1, CTH, SPATS2L, CSF1R, DYNLT1, VWA5B2, PAF1, MT1M, RPS3, FOXC1, SCFD1, ITGAM, CSDC2, HS3ST4, PPAN, IFI44, NDUFV1, PSME2, MAD2L1BP, HNRNPC, HAND1, OTUD7A, LENG8, PSME1, ZAP70, DRAP1, HSH2D, TUFM, PSMC5, CD244, XAF1, SARDH, AKR7A2, KCNH2, SNRPE, NEUROG3, ATP6V1G1, TNRC6C, STARD13, ERH, NKG7, CD177, FERMT2, SLITRK2, RPL18A, TSSC4, WDR49, APOBEC3A, IFI27, OASL, CHCHD5, CD3D, PSMA6, RPS4X, RMI1, FGR, IFNA10, ACP5, TMC6, CEBPB, ZCCHC2, RPS6, UHMK1, DNAJC5, LGALS3BP, IL2RG, GATD3, EIF3F, IGSF3, CLPTM1L, SLC25A22, FHIP1B, EGR4, TUBA1A, CHAT, SEC61B, JDP2, MTF1, CAV2, H3-4, CTBP2, GPR156, PYCR2, SERPINA1, RGS14, RBM10, CALCOCO1, GJC1, TNFSF10, MRPL28, LCE1E, LARP1, SRPX, PDCD10, RPL9, STMN4, SASH1, OAS1, SNAI3, SLC23A3, CLPP, BLVRA, S100A5, EEF1D, IFI6, LSM6, PTP4A1, MAD2L2, TSPAN9, HCFC1, CUTA, RABL6, SNRNP200, ALYREF, MAP3K5, EIF4A1, TCF25, MAP7D1, CHST2, RFPL3, MARK4, SNRPG, MAL2, MKRN3, OAS3, RABL2B, ZBTB20, MNT, KIF22, RPS11, SP110, DDA1, ACAA1, AP3S1, DSTN, PLEK, H2AZ2, ISG15, ZBTB45, SIDT2, TMEM259, APOBEC3B, LIF, PARP9, TCOF1, TRABD, H3C3, YEATS2, CXXC5, RPL11, PRRC2B, SOX9, RPL10L, NHLH2, PARP12, TNFSF13B, BCR, WFDC3, LTB, B4GALT3, NMI, RBM38, NOTCH3, CORO1A, SGTA, ZHX3, RFWD3, PHF2, CHGA, MT1G, MDH1, APRT, FPR2, IL24, LRRC4C, IFIT3, DENND4B, AMD1, ARFGAP1, SF3B1, ARHGAP27, KLHL28, TFDP3, ADIPOR2, RMND5A, LZTS1, MBD3, TMPRSS11E, SIGLEC7, CD53, STX4, SIPA1, TMEM121, SNAI2, RIGI, RPS14, H3C12, ABCB1, CST4, RPL18, ALDH16A1, TNK2, FGF6, RPS3A, MCM2, LY6E, SBF2, EEF1B2, TOP2B, IFIT5, RDH13, STAB2, PRPF6, DUSP11, GLRX, TENT5A, CHMP1A, CHFR, SPRY4, EDARADD, IFNA17, ADCY9, PRB3, POLM, KDELR1, TSPAN4, TRHDE, ZNF681, KLRB1, C12orf57, HADHA, SMAD6, EIF4E, NEUROG1, CCNI, SGSH, MEGF8, CCM2, MX2, FOXO3, ETV6, H3C11, GMPR, RPS15, SPEF1, PINLYP, RPSA, CHMP5, SLC13A5, PALM2AKAP2, GBP5, PSTPIP1, LRRC45, GNAS, TXNDC15, TRIM8, HMGN2, RRM2, TCF3, RHOT2, LAP3, PLSCR1, RPL6, MN1, LARS2, ISG20, NEK7, SSR1, MAFB, TNFAIP2, MTMR14, WDR18, CD86, FBXL15, KLF14, FOXN3, HCN3, RPL35A, BANP, BTF3, IFITM3, JUNB, SESN2, FCGR3A, PDHA1, JUND, GTF3C6, RPL22L1, EEF1G, CREG1, USP18, MARCKS, RAB11FIP4, NCLN, ARL4C, MT1X, HEXIM1, GSTK1, NPHP1, TAP1, CD74, PRR13, LDHB, HCLS1, PECAM1, ARF5, SAMD9, KCNJ10, RBX1, UBE2D3, TSC22D4, UBA52, IFI30, RPS7, NISCH, PIM3, ZSCAN10, EBNA1BP2, KRTCAP2, SYNGR3, SLC2A4RG, ATP5MJ, GNPTG, ATG3, NRBP2, SRSF1, TRMT112, AKAP8L, DCBLD2, PNRC1, HYPK, SERPINB10, HERC5, TMEM106A, RPS15A, TAF6
Column: Table_1.XLSX-Scherer-A2ML1

Genes (611): FAU, GPBAR1, LILRB1, SIGLEC5, SESN3, ITM2A, IRF9, ATM, RAB8A, PTMA, CDC14B, RHBDF2, ALAS2, CD36, GYPB, TAGLN, WARS1, GNG7, PANX2, TOMM7, PCK2, OAS3, OR2T35, TSPAN5, LAP3, ADAR, RPS25, CCL8, VAMP5, SNURF, SLC2A6, PARP10, SAT1, CNDP2, MX1, NFXL1, RPL39, HBZ, NAPA, FAXDC2, SCARB2, MARCHF2, SLC6A8, KIR2DL4, APMAP, IGF2BP2, ALPL, GBP4, SCO2, COMMD6, ACOT9, TBL1X, CYBB, MAD2L1BP, HMOX1, ICAM3, MYL4, ZNF217, NPRL3, MBNL3, RPS17, MPZL1, MYD88, NOD2, RPS13, GNA15, STMN3, IFIT3, DNAJB2, PABPC1, SLC9D1, MPP1, KLHDC2, PGLYRP1, PARP9, SLC4A1, MGAM, ATF3, RPL7A, TCN2, TRAFD1, DYNLT1, MS4A7, LHFPL2, PSME2, SERPING1, NPC2, SPATS2L, DHX58, ETS2, PABPC4, CD163, GPR183, TGM3, ORM1, MARCO, MANF, APOBEC3F, IL1R2, MTURN, NT5C3A, MEF2D, ROPN1B, KRT1, TRIM21, DDX3X, ANXA2, CXCR4, ADA2, MAGED1, SLC37A2, MZB1, TOPORS, LGALS3BP, AP5B1, SLC25A37, PATL1, RRAS, GRN, MMP9, MCM4, LRRN3, REC8, GLS, ASCL2, CAMK1, PHF11, FBXO6, HAGH, RTP4, PRDX2, CD19, CASP5, TIMM10, FBL, GNLY, SHFL, OSBPL5, MBP, ISG20, PITHD1, FKBP11, IFIT1, GZMA, RNF10, LST1, SQOR, PFDN5, APOL3, LMBRD1, PARP14, ANAPC16, IFI6, XBP1, SP110, HELZ2, RPL13A, TOR1B, NTNG2, GYPE, RPL11, PINK1, SNCA, SCIMP, BCR, ACTA2, CD68, IFIT2, HERC5, RPS15A, DPM2, CASP1, SP140, GBP1, USP10, CENPM, TMA7, RPL4, IDH2, RPL26, PLSCR1, RPL35, WLS, RPL10A, RPL14, CSRNP1, EVI2A, LAG3, BLVRA, GMCL1, ERGIC1, PROK2, PPM1K, CD46, LY6E, HYCC2, MIMS2, CSF3R, MX2, SCGB3A1, HERC6, IFI35, DDX60, SGK1, SRC, TMEM121B, FCER1A, RPL22, PIK3AP1, RPS10, C1QB, RNF135, LDLR, HDC, CCR1, SIGLEC10, NUB1, DSC2, SAMD9L, CLEC12A, BTN3A1, RPL35A, IFI44L, UNC93B1, CDC34, TXNDC12, EIF3F, PRKDC, RAP1GAP, JCHAIN, PRF1, ABTB1, TICAM1, KBTBD7, HBD, NOL10, ALDH3B1, FOXO1, PML, TRIM38, TTC21A, OAS1, ARTN, MED25, ANKDD1A, NKX3-1, SLC31A2, RBCK1, UBE2L6, TK1, TLR7, C3AR1, ANKFY1, C1QA, TMEM158, HBG1, PRAM1, CDCA5, RPS6KA5, UBE2C, CBX7, HK3, GLDC, GNGT2, IFIT5, CA1, RPS14, SDF2L1, IFITM3, LYPD2, GORASP1, MOV10, RPL7, PLAGL2, DEFA3, GIMAP8, EPB41L3, TESC, NAMPT, GSPT1, FCRL5, UHRF1, ATF5, COX7C, CRELD2, OAS2, STAT2, TBC1D14, TRIM58, RNF31, DEFA4, CD86, UBXN6, POU2AF1, STAT1, SUSD1, IMPA2, IFI44, EPSTI1, ABHD5, DEFA1, GPR162, MT1A, SLC27A3, TRIM5, IFI30, TUBG1, KCNMB1, RPS5, GUK1, TNFAIP6, ABCC5, RPS3A, EEF1A1, S100P, PDZK1IP1, VNN1, GZMB, HLA-DRB1, KIAA0319L, BCL6, EMILIN2, NAGK, PTGDS, HLA-A, GLMP, RGL1, PTTG1, TNFRSF17, PLVAP, TNFSF13B, TYMS, RPL31, DUSP5, OASL, JUP, PIP4K2A, RPL13, EEF1B2, PPM1F, CD300C, CLC, PDIA4, MYOM2, TYMP, SIL1, STAT5B, CDKN1A, BSG, RBM47, GMPR, UBE2S, HES4, C12orf57, QPCT, TNFSF10, ZNF281, DMTN, STAB1, RPS20, RPS24, TTC38, TMEM140, PHOSPHO1, H4C3, SMCO4, ACTG1, GADD45B, VWCE, RPL27, LGALS9, NCOA7, ST6GALNAC4, ZNFX1, HSH2D, PSME1, GBP5, PPBP, PTPRC, CYP27A1, BLVRB, RPS6, RPS4X, IL15, STMN1, LY96, IRF7, HLA-DRB5, GZMK, SAMD4A, CD38, ANPEP, MYO1F, EPB42, H1-2, ANKRD22, FCRLA, NUSAP1, OTOF, SLC38A5, UBA7, DCAF6, RFLNB, TP53INP2, DHRS9, ADRA2C, APOBEC3A, ADA, NME1, HSP90B1, PTOV1, ZC3HAV1, CREB5, KYNU, FBXO7, ADIPOR1, CA4, SRBD1, RPS27A, FFAR2, TXNDC5, PI3, CD79A, GALM, EIF4B, TNS3, IL7R, GLRX5, MME, RIGI, NARF, RIPK3, CPD, TNS1, LDHB, TPT1, MS4A3, HBQ1, FRMD3, SRRD, TTYH3, CYP4F3, SERF2, BST2, IFI27, RPS8, PARP12, RGS12, PLEK2, MYADM, TMEM62, S100A12, KLHL2, CUL1, DCAF12, UBE2H, SRM, PHGDH, CMPK1, ADM, FCGR3A, SEPTIN4, MYL6B, HAVCR2, TIAM2, SLC7A5, CYSLTR1, TNFRSF13B, VNN2, FKBP8, OSBP2, PPIB, BTF3, CD74, RPL37A, TMEM268, CDCA7, ACOT7, ASCC2, RPS27L, PCBP2, GNG11, MARCKS, ALKBH7, PLAC8, CCNB2, P2RY13, CDC20, MICB, RGCC, IL1RN, ADGRE3, MYDGF, IFIH1, TENT5A, BANK1, CTSL, RSAD2, STRADB, CHMP5, SNRPN, NPL, NEXN, CX3CR1, RPL9, HSD17B11, RPL5, MAFB, TXNDC11, RNASE2, OGFR, TGM2, GNG10, LMO2, RPS4Y1, RPL18, FAM8A1, CXCL10, PYGL, GYPC, NMI, RTCB, MT1F, DRAP1, TRIM26, CXCL11, SOCS1, RNF213, PACS1, EEF2, GBP2, LAMP3, BATF2, C1QBP, MKRN1, TDRD7, ELANE, RPS23, ADGRG1, KIR2DL3, SERTAD1, NAP1L1, TMOD1, RUNDC3A, IFI16, MT2A, TENT5C, RPS18, SEC11C, SNRPG, TNNT1, NLRP3, HLA-DRB4, RPS29, MYOF, LGALS3, RNF11, IFITM1, RPLP1, ISG15, RIN2, COBLL1, SIDT2, FIS1, TMEM123, CAMK1D, PHACTR2, CST3, RPLP0, PRDX4, CMTM2, BCL2L1, SLFN12, ARAP3, P2RX1, SLC25A39, GUCD1, SHISA5, RUBCNL, SLC3A2, EIF2AK2, KLRB1, CAMP, SELENBP1, NAGA, DPYSL2, RNH1, CEACAM1, TRIM22, NIBAN1, CALHM6, SNTB1, ITM2C, EIF2S3, CPPED1, TAP2, LCN2, ZBP1, SORT1, IRS2, ABI3, FCER1G, PRDX5, ATOSA, CDKN1C, XAF1, ZFYVE26, CSF1R, GCH1, AIM2, FLVCR2
Column: Table_1.XLSX-Gaucher-ABCA1

Paper: PMC7994782
